Paper: PMC6626872
Gene lists read by software from the paper's tables and supplementary files (Rummagene). Names were converted to human gene symbols, whatever the organism studied; row order is not kept.

Column: mmc2.xls-Sheet-Unnamed_1
Caption: and then identified their functional effectors (see the Supplemental Materials and Methods for details; **Table S3**)  Table S3. Cancer Driver Genes and Their Functional Effectors in Human Cancers
Genes (82): AKAP9 ARID1A ARNT ASXL1 ATM ATR BCL6 BRAF CASP8 CBFA2T3 CCND1 CDH1 CDK4 CDKN1B CDKN2A CHIC2 COX6C CREBBP DEK EGFR EIF4A2 EP300 ERBB2 ERBB3 ERCC2 ETV5 EXT1 FANCD2 FGFR3 FOXA1 FOXO1 FOXO3 GATA3 GMPS GOPC GRIN2A KAT6A KMT2C KRAS LCP1 LIFR LMNA LPP MAF MAP3K13 MDM2 MECOM MLF1 MLLT3 MYC NBN NCOR1 NDRG1 NF1 NFE2L2 NKX2-1 NOTCH1 NRG1 PCM1 PDE4DIP PDGFRA PIK3CA PIK3R1 PPARG PTEN RAD21 RAF1 RB1 SDHC SETBP1 SOX2 STK11 TBL1XR1 TFRC TMPRSS2 TP53 TPR TRRAP UBR5 VHL WRN WWTR1

Column: mmc7.xls-Sheet-Unnamed_1
Caption: an immunophenotype, we obtained 39 immunosuppressive genes comprising an immune signature from previous studies (**Table S10**)  Table S10. Immune Signature Genes Used in This Study
Genes (39): ADORA2A ARG1 BTLA CCL2 CCL22 CD163 CD274 CD4 CD47 CTLA4 FOXP3 GDF15 GEM HAVCR2 IDO1 IL10 IL13 IL23A IL6 IL6ST JAK2 LAG3 LAMC2 LGALS3 LGALS9 MICB MSR1 PDCD1 PDCD1LG2 PIM1 RGMB SOCS3 SPATA2 STAT3 STAT5A TGFB1 VEGFA VSIR VTCN1
